Paper: PMC5432978
Source: Rummagene, which extracts columns of genes from supplementary tables. Genes are given as human symbols even where the study used another organism, and not in the table's order.

Column: 40529_2013_Article_35.nxml--a; 40529_2013_Article_35.nxml--Unnamed_3
Caption: the purified compounds showed absorption for OH and carbonyl function. The 1H-NMR data (Table **2**)  1 H nuclear magnetic resonance (NMR) data of the antimicrobial fractions: 1 H NMR data obtained in methanol-d (CD 3 OD) at 500 MHz from the antimicrobial fractions (a) S14–2 (stearidonic acid) and (b) S14–3 (gamma-linolenic acid) from reverse-phase, high-performance liquid chromatographic separationC1C2C3C4C5C6C7C8C9C10C11C12C13C14C15C16C17C18
Genes (11): BBS9, C12orf57, C2, C3, C4A, C5, C6, C7, C9, PLAC8, SUPT20H
